Gene lists read by software from the paper's tables and supplementary files (Rummagene). Names were converted to human gene symbols, whatever the organism studied; row order is not kept.

Genes (2059): ATP1A2, ZNF638, F2R, ARPC5, NCOR1, ANKFN1, PIKFYVE, ZNF619, LRP1, ZNF546, MBD3L1, GRM5, CEP89, NEXN, NDUFS4, ZDHHC18, PRDM11, IFNLR1, MITF, TEKTL1, TAX1BP1, ZSCAN4, SRSF4, DNAJB12, ESYT3, TMEM239, PAK2, CLASP2, OXGR1, MAN1A2, ATP9B, QRFPR, ZCCHC13, CNOT1, CDYL2, PPP1R12B, PIEZO2, ZNF626, ZCCHC7, CD209, NUP133, CNTLN, IFT80, USP1, ADPRHL1, MBLAC1, KDM1B, MFAP3, KPNA4, CMTM1, OTOGL, ABCB9, PPP1R21, FAM124A, SYT9, WNT9A, LIN9, TERF2, KLHL40, FIBP, RNASET2, CLCC1, OTUB2, RANBP9, GPR180, TECTB, ATP8B3, IGFBP5, HOXD4, PHB1, WFDC9, ARF6, TXNL4A, COL27A1, ITGB1, CFAP251, ELAVL3, GINS4, ACLY, HNMT, ESRRA, ZNF547, PAX1, SUPT5H, TMEM135, IDI2, SPATA45, EXOSC10, CCT8, STX6, MBLAC2, MYLK3, ERCC8, TLR4, COPS9, DZANK1, FRY, BTBD16, ERAP2, DTD1, ARMCX5, ARL11, UROS, MAMSTR, TSPAN10, ARHGEF11, DHH, TBATA, ERVW-1, ARMCX4, COCH, ZNF354B, HIP1, KRT74, UROC1, ARHGEF10, ALG14, TAS2R38, TUSC2, C15orf62, ENAH, SHISAL2A, ABRA, SOX13, TMEM147, KLHDC7A, TUFM, CFAP47, KIF19, USP31, RASSF5, ARL2BP, CYP19A1, RAX2, BLTP1, CABCOCO1, DDX51, SMIM11, SPATA13, SNX19, ITGA11, SNX22, SOBP, H1-8, KCNH5, MLLT6, FAM229A, FOXC1, SQLE, TFAP2E, ZSCAN30, SYTL4, CIB3, TIMM17B, ZNF808, JHY, POM121L12, STXBP1, OR8B8, ERVV-1, TIA1, GAL3ST2, LZTS2, CLSPN, HYDIN, CNOT6L, RAF1, ARK2N, TASOR2, PPP1R27, PRKCZ, DTWD1, FXYD3, KLC4, OTUD4, FAM13C, TTC5, DHX30, B4GALNT2, LOC100129098, EVC2, CDC42BPB, BNC1, CD300LF, C4orf33, HNRNPLL, GRIA3, CCDC34, MTHFSD, SVEP1, RSU1, IQCF1, LETM2, KRABD2, PDHA1, CCDC7, SALL3, LHX9, TACC1, VN1R4, PRDX5, BTG1, ZNF621, ZFHX4, DNHD1, CXADR, C20orf202, TMX4, TREML4, FOXN4, NDST1, CAMKMT, PAQR9, FAM20B, PACS2, HEXD, NYAP1, SLC39A14, ITGA9, LACTB, PPP2R1B, PTMA, SLC4A5, SF3B2, DGKB, BORCS8, IRAK1, PTPRK, TMCO4, NKTR, PCBD2, MOSPD1, YEATS2, SLC16A11, TNFRSF10A, APPBP2, MDH1B, CASP8, SLC35F6, ARSG, TAF2, ADGRF4, ZMYM2, HOOK3, HINT1, SMCR8, TAS1R1, C5orf46, GHITM, ULK2, AIMP1, MEX3C, SPATA6L, TRIM42, B3GALT6, FILIP1, FAM111B, NELL1, WARS1, RBPMS, PHKB, SYDE2, DNAJC13, SYTL3, PPP1R10, ZNF560, NR1H4, ZNF7, SUOX, SLC10A7, C10orf53, ABI1, PARP15, DES, DAAM1, ATP11B, RUFY2, ZAR1, SLC17A4, TAS2R50, UBE3D, BANK1, HIF3A, SLC18A2, ZNF697, SNX2, TSPAN7, DNAJC5G, HUS1B, RAPH1, USP36, MED12, TMEM232, NPAS3, CFL1, ZSCAN23, ADAT3, KCNK10, FHIP1A, MRTFA, SKIDA1, ELOA, ARF3, SYNCRIP, TCP11L2, PTCHD1, GBF1, NPAS4, PSKH2, RBSN, ZNF75D, TMEM95, E2F4, ANKRD13C, SMIM7, PLEKHG2, KCNIP3, RSRC1, DDX42, S100A4, PNLIPRP3, AGBL3, CPQ, NCAPD2, DMAC2L, KCTD17, BSDC1, CNDP2, WDR88, TMEM145, SDCCAG8, CLDN20, RXFP1, DNAH6, WFDC10B, RBAK, TBC1D4, SHISA9, ZNF512, CST9, C9orf72, MAPK12, CALCOCO2, UBR4, EMSY, EIF1AX, TMEM72, USP28, IL13RA1, PSMA5, LTB, FAT3, TRNT1, ESYT2, CSRNP3, CYP1B1, ZNF564, COPA, INSIG1, SART3, ZFR, NFKBID, DYNLT5, ALPL, CNST, HTR3C, PMM1, PLCD3, CFAP92, MRTFB, MEGF11, EXD2, DYNLT2, ADSL, KRT7, PPP4R1, GARIN3, SLC34A3, RELL1, ZNF417, TTLL12, KLHL4, SPAG9, DDX24, PPARGC1B, UNC13C, FAM186A, MISO1, CNTNAP4, MYO6, DGKH, TAS2R40, NAPB, CPA6, TCAIM, TNRC6C, HK1, CALR3, SSTR3, CD74, DNAJB7, CFAP57, METTL17, ST6GALNAC5, UHMK1, U2AF1, POFUT2, PTPRC, ETF1, EFNA2, CENPI, DSP, LGMN, CILP2, ANKS6, RBM18, IRAK2, ADAMTS5, SLC17A8, ZNF519, SPG11, SON, LEKR1, STARD6, RICTOR, SVOP, RCN2, PCDHAC1, PALM2AKAP2, SPINT1, EAF2, COG3, PABPC1, CWC27, CD200R1, SGO1, SOX5, ZNF569, NFX1, YBX3, ZNF655, SIRT5, DNAJB9, LUM, CCDC32, KCNA6, DYNC1H1, NPSA, LAMB1, EFCAB13, PRR16, PAICS, ANKRD30B, MPZL3, ZNF382, KRAS, CDK1, EDARADD, OR10A5, TPD52, CBX3, S100B, RASGRF2, PABIR3, ZNF736, SYCE1, TAF1L, CYP2E1, RASA1, FGF1, GSTCD, SRP14, GTF3C3, FOXO1, AKT1S1, GAS7, GIN1, VWA3A, CLEC12A, ENSA, TTC39C, BZW1, PTK2, DRC2, UBE2G2, NPHP3, TAT, BLID, LCE1E, ATP4B, TSPAN3, CD79B, ODC1, GAPT, TMEM74, ASCC1, IGSF10, MCL1, GREP1, ST7L, PPP1R3B, DCAF4L2, KANSL1L, CD96, SERPINA9, ITFG1, PGLYRP3, PHF20L1, IER2, L3MBTL2, NEGR1, LRRC66, PRSS36, RNF103, ETV3, CFAP69, ABCC11, PLCXD2, CFHR3, UTS2R, HEATR6, CDKN3, PDE7A, HGSNAT, MOXD1, INPP5D, ADAM9, BICD2, SPINK6, EPHA8, NMT1, SCRN3, KIF2A, CBARP, MT-CO2, DET1, NDUFB6, TMED5, FGD2, TWIST2, GRN, WFDC12, HNRNPA0, ZMYM3, KLHL18, ANKRD31, DEPDC4, FLCN, CHD2, GK5, ZNF585B, GTF2F1, DMAC2, NOX5, SPATA19, LRRN4, CYP39A1, TRDN, NLRC4, GARIN2, ART5, COP1, PSMD10, ATP6V1C1, LAMC1, SRGN, ARHGAP35, POU2AF2, DNAJA3, SAXO2, WFS1, CCDC116, NLGN4Y, KDM6B, KATNB1, INSL3, PSAP, ATP5MF, RHOJ, SFPQ, TRIOBP, ZNF627, LITAF, PSMA1, MEDAG, DPH6, AREL1, PPP2R2A, GATA4, TRIM7, C1orf53, SEC14L1, SGSM1, CEP57, SOCS4, DCST1, AFF4, FBXO7, TMTC3, TMEM126B, MS4A4A, NXNL1, FRYL, ANKAR, PLAGL2, ZBED8L, ADAMTS18, DEFB108B, PLCG2, UNC119B, OR5P3, UBE2U, ITGBL1, TLNRD1, CNNM2, ZNF57, UBA6, TAF11, TBC1D5, METTL21A, NT5C, DCTN5, RIMS1, ARHGAP19, FNDC9, CYP2U1, RANGAP1, SCIN, KLHL32, SIGLEC10, PIP4K2B, PSMD4, CCDC163, TATDN2, RRM2, GOLGA6L6, PAK6, RUBCN, BCL2L13, RHBDL3, C5orf24, DPCD, RGR, NTRK3, CAPZA2, AMMECR1, CPE, ZNF804B, PRR14, HLA-DOB, ZNF585A, MFN2, GSTO1, PPIP5K1, PLK5, C3orf49, CNKSR2, CLEC4C, B3GNT7, B3GALNT2, SPATA24, TAL1, NOP9, ZNF148, C3orf38, SLC11A1, TEX22, GPR37L1, MLXIP, SVOPL, GPHB5, PLD1, ATP6V1E2, CGAS, STRA6, SLC9A5, MAD2L1, TNRC6B, CREG2, BRSK1, OR4D2, FBXL13, KICS2, CACNG6, CTDSPL2, CORO6, SLC4A8, PDE1A, SLC25A43, PRMT2, PLB1, UBE2L3, MT-ND2, BPIFC, GTF2H5, ECE2, RHOQ, FN1, ZNF843, TBC1D31, KIF5C, PDE1C, ZNF573, ZNF570, SERP2, AK7, NTN5, PMS1, BNIPL, LRRC7, AP5M1, CABLES1, NETO1, PAX8, DNAH17, TSLIG3B, PLS3, ST6GAL2, TMEM272, SPRING1, FAM216B, OXER1, SLC26A1, ZNF837, KAT6A, XCR1, RTL3, NBPF4, B3GNT5, IHO1, OR2M4, DIPK1A, RGS20, NOS1, STIM1, MAP3K11, COPS2, TAPBP, MAST4, CKS1B, PMM2, SLC29A1, CACNB2, MROH2A, DYNC2I1, MGA, BTBD19, MTX2, HAS3, SLC9C2, ALG10, PGRMC1, SELENOH, ITGAL, FTCDNL1, SYTL5, CCSAP, TIMD4, INTS14, LRRC27, HOXC12, RPS6, DGLUCY, ACAP2, ANLN, ANO8, FAU, CLU, POF1B, FCGR2A, FAM76B, BRWD1, OSMR, EGR1, PCARE, SDE2, LRRC43, APOBEC3D, CD99, LRRD1, NKAIN2, SPIN3, COL9A1, ESRRB, C9orf43, SLC5A9, PPA2, CYTH4, DIP2A, CTTN, KCNS2, GPRIN2, PDILT, SERPINA12, TRIM69, GAMT, TGFBI, PKHD1, STX5, LRRIQ3, ACBD3, NPB, ACP1, ZNF146, SLC30A5, CELF1, CCDC181, METTL26, MCMDC2, ANXA1, TEX55, WFDC11, LYNX1, SORBS2, SNX25, SERPINB12, SLC9B2, SRRM3, WFIKKN1, SLC38A10, FAM13A, SLC8A1, RNF152, HTRA4, VPS50, YPEL2, FHL5, CPLANE1, CBS, TMPRSS12, GOLGA7, RSPO2, SLC44A4, CCDC197, MARF1, ELMO2, ESPNL, MTF2, TC2N, RASEF, MARK1, SCAMP1, LAYN, SLC44A5, STX16, ZNF555, TTLL4, ARSB, KCNQ3, HHIPL1, ERICH5, NEMF, ZSWIM2, C1orf210, RFX6, THEMIS, DYDC1, VWA5B1, KCTD18, SHOC2, NEK8, KDM4C, VPS37C, CEP19, ZKSCAN3, SCN1A, C4orf36, AGBL1, PTPN7, PNN, ADAM21, TLCD2, MAOB, TNRC18, KRT73, TRPV3, ACER1, MEGF10, POMK, RAG1, CPO, NEDD9, ACSM5, DRC10, INTS3, TP73, EPB41L2, UBE2W, SF1, KCNG3, ZNF654, SLF2, ZBTB44, PRTG, SRSF11, MANEA, PRF1, STMN1, TSGA13, OSBP, EIF1B, USP14, SLC1A6, METTL8, MAP3K6, BPNT1, NELL2, IL31RA, NALCN, PTCD2, C22orf39, IKZF2, OR2L2, CNBD1, WFIKKN2, KBTBD6, MCOLN2, LCNL1, AP2A1, PIGW, MT-ATP6, SNTG2, RTP1, WDR17, MAGEE2, HSPA4L, SRCAP, IFT56, CRACR2A, ENTPD3, MSRB3, PPHLN1, CTCFL, NLRX1, PP2D1, GPR173, COL25A1, CBFA2T2, SIGLECL1, SFT2D1, MELTF, SIGLEC11, TRIM50, MAP4, PCNA, GOLGA6L2, IRGM, RPS10, RPA1, NLRP8, PLTP, JAK1, LSM14B, DNAH1, ATF1, SH2D1B, MYLK, SDC3, MTHFD1, TAAR9, SDHA, DLG1, NATD1, NT5DC2, FABP6, NADSYN1, OSGIN2, ZDHHC15, HILPDA, CTSC, CD79A, VPS18, BIRC2, FNIP1, DHCR7, RIN3, ZNF586, ZNF85, WDR72, RAET1E, DYNLRB1, ADAM32, HPS4, ZNF474, C11orf42, GEN1, S100Z, ARVCF, WWTR1, PCNX4, SENP8, CNBD2, PLXNA4, TSPYL1, COX6B2, HEMK1, COQ10B, DPYD, NLRP6, ZMYND11, NLRP13, ZACN, NDUFB7, SYNE3, ZC3H12C, CYP11B1, RHOXF1, CNOT9, MINDY3, PRKAA1, SEPSECS, BTBD7, CDK15, SNX13, SOX6, PIANP, DPYSL2, SLC39A13, MLLT3, MPZL1, RPS27, SAR1B, CAPN13, PCCB, CLDN19, IQSEC3, WNK3, RPLP0, BAP1, ZSCAN10, LYZ, TENM1, CAMTA1, PTPN21, CD44, EPHA6, RAP1A, STPG2, FAM234B, CYB5D1, AP1S3, NIPSNAP2, NIPA1, TPH2, POLR1E, VWA3B, AK1, SRRM2, ZNF446, SERPINB5, SNRK, SLC36A1, VPS53, PANX2, POLK, PPP1R12A, MYO1H, TIGD1, FECH, NLRP9, CFAP157, PTPRS, PRR14L, FAM9A, SNTG1, CLEC2B, ATP23, STOML1, ZNF572, SAMSN1, SLC12A1, CFAP54, ANK2, JMJD6, SDHC, CTSS, CEL, SYCE1L, C11orf21, GIPC3, LASP1, EFCAB14, PRUNE2, CCDC40, CES5A, ASIC5, STOX1, SPMIP2, CDKL3, ANTXR2, MBNL2, CT83, HNRNPM, SMPDL3A, MT-CO1, MCFD2, PXK, PTGS2, ACACB, OSCAR, FBLIM1, HELB, NAA10, PDE8B, MSN, TVP23C, ZNF548, SRSF12, AP3M2, PXT1, TRMT2B, SIM1, TMCC2, AKNAD1, CKAP5, EHBP1L1, PTPN11, LIG3, CLEC4F, SPATA22, SESN3, PRPSAP1, OCRL, TNFRSF13C, SAFB, STEAP3, ASB14, IRF6, TGFB3, TMEM252, PKD1L2, GABRB2, FGF4, CEP70, HTRA2, CNTNAP5, GTPBP3, NDUFB8, FERD3L, ACSF3, ATG9A, SUV39H2, SUPT4H1, ZNF260, AMER3, TMEM196, MBD3L2, SPRR4, TRIM37, BCL2L2, RRP8, HSH2D, JUP, DUSP11, COPS6, STK25, CRB2, ZNF24, SAMHD1, CTBP1, TENM3, ATXN1, SNRPB2, SYNRG, HNRNPK, SEMA6A, NOS1AP, UBE2I, SAR1A, ATG2B, MAP3K13, TTLL11, DTD2, RGS12, TMX3, MSANTD3, CLRN1, AK8, CCDC185, NKAIN3, FAM151A, HDAC4, TAF5L, RELA, SLC37A4, INO80C, CFAP65, ABCC4, TSGA10, GBE1, MTUS2, ARHGAP5, PHLDB3, TYMS, CFAP58, ASTN2, GAB1, LGALS3, GPR6, HPF1, TGOLN2, HDX, STK32A, RASGEF1B, TRAPPC10, ZNF441, ARID5B, BORCS5, DSG2, ZNF778, GPBAR1, OGDH, PLXNA3, IL12RB1, RNF32, SYF2, STKLD1, PSMB2, DR1, PGC, PLIN5, ZDHHC19, GRIK5, ABCB5, RAD9B, LMNTD1, ZC3HAV1L, PERP, SMC1B, LEAP2, PHTF2, ZBTB26, TMC7, IFNL1, PAPSS2, RPUSD3, TMCO5A, AQP10, NAV2, OR5L2, CTDNEP1, TP53, ANP32A, PGPEP1, CCDC14, WARS2, FKBP4, SCARB1, MCM2, IL11RA, PRSS23, CAPN14, BEND2, AFG3L2, CAMKK1, GSK3A, CACNA2D4, CBLL2, DLGAP4, STAB1, TP63, SEC23IP, ADIG, BTNL9, RRM1, SLC25A27, ZNF620, ZFC3H1, KIAA0825, SPAAR, CIROZ, TMIE, NLRP5, SUSD6, GGA1, LCN6, CALHM4, BEND5, DAOA, TRIM40, GCLC, ACSL4, RUVBL2, MYL12A, TAS1R2, ICA1L, ASAH1, GAL3ST3, HRH3, ACADS, RIOX2, SERPINB11, C22orf42, OR5P2, SLC39A12, CD99L2, GON4L, IGFBP4, FOXK2, RCBTB2, GSC, C1S, LMO3, EIF4A2, VSTM4, OSBPL1A, SAMD14, HP1BP3, RECQL5, KLK8, RBM6, CSF3R, SLC16A1, ATP5PO, ZFP42, CNTN1, KLF17, PDE8A, LENG9, TAAR8, TOP2A, GNG2, GCSAML, BRD3, LRCH3, FSIP1, CYTH2, SLC46A1, CCDC82, USH1G, ZNF138, MOG, TTLL3, TRPV6, RPAP3, RGS7, NT5E, GARIN6, SYN2, DRC11, TADA1, CFAP61, CCND3, CCDC27, PRKN, SSH2, PAX7, CYP4B1, NLRP11, PIGK, MFSD6L, GRK5, PRKCA, PIN1, ALDH1L2, MORN1, ZBTB40, GPATCH11, UACA, ARIH2, TENT5D, ARID2, TEKT5, CMTM7, TAS2R41, HM13, MCTP1, CHADL, CEBPZ, FCN2, KRTAP13-1, KLHDC7B, CACNA1D, NDUFA1, TSGA10IP, PTPRM, SATB1, CCNC, NFIA, DRC9, DIPK2B, FAM78B, TSPAN17, GABRB1, SLC9A7, CALN1, NAV3, CAPRIN2, PROM2, DNAI4, EPHB3, ACBD5, KRTAP19-1, KIF26B, MTSS2, TSPO, ANO1, TSTD2, THBS1, SULT1C4, SUZ12, GDAP2, TBC1D10A, SMAD4, MT-ND6, CHCT1, CDCP1, OR1Q1, ANKUB1, SLC22A23, ZNF563, FAAP20, GLMP, CILK1, RGL3, HEATR9, METTL6, PITPNM2, RERE, PLEKHM3, LDHB, CYC1, LCE1B, EIF2S1, ZNF483, ZIM3, ZNF107, STPG3, PTPRG, MYO18A, ESX1, ADGRG5, BRICD5, RECK, HS3ST3B1, MBNL1, MYOZ3, SH3BP5, GABRA2, USP7, ZNF486, PRNP, C15orf40, SFSWAP, NEDD1, DDX53, SIRPB1, ERCC5, EPRS1, BEND7, GNB5, BLCAP, CDC42SE2, PARP11, WDFY4, HDAC2, SF3B3, P4HA3, LEPR, GFPT1, GPR26, JTB, DOCK2, PAQR3, SLC39A6, CALML6, BTG4, ANKMY1, CFI, CCND2, TFAM, SHOC1, ARMC8, JPH2, EPG5, IQCF3, FBXO39, ZNF286A, DNAJC14, DDX31, SETMAR, TTL, RRAGA, ALDH1A3, MRGPRX1, LDHAL6A, DNAJC5B, SLC7A14, PHF23, KLHL10, OLFM3, PLA2G4C, CCDC89, TMEM190, METAP1D, DNAH11, THADA, ARHGAP27, DSE, CBY2, BIN3, RDH13, SP7, ENTHD1, RCC1L, CEP112, SZT2, FRMD4A, TSPEAR, GALE, PRR22, EXOC3L2, CDK10, ZCCHC10, C12orf76, HEATR1, CIMAP1A, HAVCR2, BEST3, MISFA, DYNC2H1, FHIP2A, DUSP18, NEUROD1, RGS11, TMEM185A, COBL, SNRNP48, CCSER2, C1QTNF3, BSND, MDFIC, NDUFA7, TOPBP1, PEX19, CEP164, TTC12, CENPL, ITIH5, CHDH, NLRP14, TMEM237, BEST4, GMFB, ZNF575, TARDBP, CDH7, GTF3A, SAMD15, EPHA7, EGFR, WDR64, ARHGDIB, SREK1IP1, RPTN, RPS9, ATP13A5, FBXW2, YIF1B, OR2L13, ST8SIA4, COL6A5, RAPGEF6, NHLRC4, KANSL3, LMOD3, ACTG2, CDC14C, ABCE1, ZNF41, CRYGN, TMEM266, GTF2A1L, DDX60L, TRIB1, MMP21, CANT1, NUMA1, IQCH, ATP6V1C2, GRHPR, NLRP10, RBM15, IL27, PPP1R11, TBC1D16, EFEMP1, RAB42, RAB14, ADAMTS20, DNASE1, TAS2R39, TRIM36, PROSER3, PCDHGB7, ARHGAP22, GGNBP2, PLEC, SREK1, UBAP2L, UVRAG, ERICH1, DCTD, LACC1, NLGN2, HYCC2, SNED1, DNM3, ADAMTS17, CNOT7, IQGAP3, CLXN, CYP2A6, UBE2K, CFAP161, NXPH2, CARD14, PIGT, BMP1, SSX2IP, NFE2L2, MOGAT1, TAGAP, BLTP2, CUX2, DHX35, TTC23L, TACSTD2, LHFPL5, VIL1, PPP1R1C, LRRC41, NUB1, ZNF341, KRT5, CCDC198, NAP1L4, HSP90AB1, SP1, C10orf67, CTSH, MAPKAPK2, FTH1, MUCL1, MSI2, ZNF493, HS6ST3, ECH1, GSTM3, CDNF, HAT1, MAGEB6, B4GALNT3, CKAP2, ILDR1, RBBP6, ASB16, H1-6, LDLR, PPIL6, SERPINB8, GPR156, RPAIN, TCEANC, ADGRA3, PDK4, AKR1E2, DUSP1, MATCAP1, ENTPD4, FYCO1, DCBLD1, MCF2, CIMIP2A, RCBTB1, SLAMF6, FGFR1OP2, ATF3, ATN1, P2RY10, THRA, ZNF641, MIER1, SLC24A4, NBN, ADGRF3, POU5F2, C10orf90, LLGL2, ASPHD1, OTUD7B, MACROD2, TSSK3, BCL6B, RHOB, FGF22, ADAMTS6, RGS9BP, IPO7, SHB, ADGRG4, STAP1, TM2D3, CEP57L1, ANKRD24, EXD1, GIT2, NFS1, ERBB3, CSNK1G2, NBEAL1, DNAJA4, STON2, DPY19L1, WFDC8, WFDC6, PLA2G4D, PIGX, ZNF264, IBA57, MAP3K19, ZFYVE28, PELO, SKIC3, C17orf78, PIK3C2A, PTGFR, HERPUD2, EARS2, DEFB119, GSX1, YY1, POLE4, GPNMB, KAZALD1, HSD17B12, SPOCD1, HSPA6, MS4A15, EQTN, SPATA25, ZHX1-C8orf76, MIER3, NAMPT, SYCP3, ARMH3, NBPF3, TXNDC8, IDH1, CERS3, OR1C1, MAGEB18, EHD4, KCP, SLC22A24, PPARA, LKAAEAR1, SYN1, ATG10, MRGPRX3, IFIH1, MAPK1, ZNF605, PCNP, FILIP1L, SH2D3C, SLC38A4, UGGT2, ACTR2, NAGA, DEFB114, CLTA, BAZ2A, GPSM1, SLCO6A1, CCDC149, ATRNL1, OTUD7A, SPATA32, SMPDL3B, AREG, FANCM, ADD3, RSKR, BUB3, SCARA5, NKX6-3, ARMC10, KMT2C, ZNF121, TMC2, OTUD5, SLFNL1, USO1, GNB2, PKD1L1, HMGCLL1, ZNF625, EREG, RFX4, RDH10, PCDH10, TBX18, C19orf47, SLC5A12, ATP6V1H, PPM1F, NKD1, MRPL23, KLHL8, VCPIP1, RRP12, TIPRL, DNAH14, LARP1B, PLD4, STAT1, FHAD1, HELQ, SNAPC5, SPOCK3, ATL2, ASB10, DNTT, GPR82, SKP1, GOT1L1, NIPSNAP1, SLC6A11, ASB11, ZMAT3, TAB3, SPIRE1, SNAP25, MROH2B, NDST2, DOK5, SLC25A48, PDE5A, CASS4, IGSF22, CDK8, SLC39A5, SYT14, SARAF, RPRD1A, CRISPLD2, ACVR1C, EIF5B, NRXN1, SH3GL1, PRPF38A, COX8A, EMC1, CLEC7A, A2M, CCDC125, EMP1, SPATA17, THEM4, CTNNA1, CFAP53, AP2B1, GJA10, CTU2, FRAS1, RBM14, DIP2B, UGDH, UEVLD, CDHR1, USB1, IRF1, SELENOI, PCDHGA4, WDR37, SLC17A1, TRIML2, ATP1A4, ARHGEF2, FAM161A, NEUROD2, ANGPT1, LARP4, STRADA, CFAP46, TTC6, TBX5, RNF212, KCNMB1, ABCD3, C18orf21, PTK7, M1AP, EYA3, TEDDM1, PAPOLG, ANKRD54, CBY1, LMX1A, DGKE, MED14, ORAI2, DUSP16, GNB1, MAK, SIM2, TRIM28, SPEF2, PIK3IP1, PRKD3, ALKBH5, GPRIN3, KLC3, TMEM37, ZNF777, FGF13, FGF7, TET3, C16orf46, INPP5A, SELENOW, CAMK2N2, NKAPD1, GRHL1, ETV4, H6PD, LRRC28, IST1, RMDN2, ZNF568, LTBR, MAGEE1, C6orf141, FIMP1, DOCK4, PRSS33, KRR1, ATG9B, RBIS, RASGRF1, NIBAN3, SLC4A4, DEUP1, MBD1, CREBL2, ZNF317, HFE, MYRFL, AFG1L, NAT16, MMEL1, SETDB2, STH, SPTLC2, UCN3, CCDC144A, APOL6, RFC2, DRAP1, ZNF583, FFAR1, EIF3A, PTK6, ASZ1, TXNDC9, OR2C3, TIMM10, CASKIN1, C8orf34, SNX32, RAN, MBP, KLF11, NAA16, SEPTIN6, EIF4G3, ENTPD5, MCRIP2, RECQL4, ADGRG6, TLL1, NKX2-3, ODF4, TRIQK, MAP4K4, TREML1, ZNF844, SLC35G3, ST18, AGBL4, KIFC3, SERP1, WBP2NL, HES1, BCLAF1, TTLL10, FRRS1L, MIPOL1, CPD, MYLK4, LBR, APOL4, ITGB5, DNAJC11, RNFT2, PPP2CB, DDX50, PTBP2, TRIM13, SLC4A1, REG4, SMARCA5, NBEAL2, MTMR11, POLR1B, C14orf180, DYNC2LI1, DCAF8, AASDHPPT, SHFL, RAI1, PDE4D, FBXL14, WFDC13, CARD8, PRKCSH, EXD3, FCER1G, CSMD1, GUCA1A, TRPV5, ACKR5, TRIM24, CCDC69, SDS, TXLNA, HTR6, ELMOD2, GOLM1, CATSPER1, VN1R5, WAPL, KLHL34, SLC5A3, APH1A, ZNF763, CEP120, ADAMTS15, ZFP82, GIMAP1, GNAQ, ZNF114, CYGB, PTK2B, RPA2, LRRC18, GAS2L2, MYT1L
Column: DataSheet_1.csv--Gene_Symbol
Caption: Based on the screening criteria of p < 0.05 and r > 0.5 ( **Supplementary File S1**)  List of DEGs from GSE72925  Click here for additional data file

Genes (1111): SKP1, NKX2-3, WFDC11, LENG9, CCDC34, NLGN4Y, INTS14, ZNF778, CMTM7, RBBP6, CYP11B1, SELENOI, MSANTD3, AGBL4, TAS2R38, STRA6, CSRNP3, SLC29A1, UHMK1, LRRN4, TRIM7, ZNF583, RASGRF1, PRSS36, ZNF354B, CCDC69, TMEM145, NTRK3, PPP1R1C, SHISAL2A, FRYL, NBEAL1, WFDC9, COG3, CEP57L1, SMAD4, C1S, SNX13, SMARCA5, CFAP53, PARP11, EMSY, RTL3, H6PD, ACP1, ADSL, JUP, DUSP1, ATP4B, AK8, PCARE, SIRT5, RAB14, PTPRC, CEP164, SDHA, CKAP5, SLC4A5, SESN3, ZMYM2, TMX3, ATP1A4, PRR22, MORN1, TMC2, C5orf24, TAGAP, ETF1, ZFP42, IFT80, SEMA6A, BRSK1, PALM2AKAP2, SHOC2, S100B, CORO6, GTF2H5, OLFM3, ERVW-1, CTSS, ETV4, GSC, TAB3, DYNC2I1, HMGCLL1, TUSC2, PTPN11, ACVR1C, DRC2, DYDC1, NKX6-3, CCDC14, ZNF57, HSPA4L, TMTC3, GUCA1A, SVOPL, PELO, CTBP1, FBLIM1, SERPINA12, EGFR, WFDC12, AP1S3, SLC30A5, S100A4, CLEC7A, DDX42, ASB10, ARHGAP19, CAMKMT, ACER1, RNASET2, RNF212, CALML6, FHIP1A, IQGAP3, ZNF75D, NLRC4, MAPKAPK2, KIF26B, C4orf36, PPP4R1, EPHA8, ZNF575, ZFYVE28, NEK8, MOSPD1, CRB2, MCMDC2, SPRING1, CNTN1, CLASP2, SPATA17, SH2D1B, RHOB, HERPUD2, STX5, CCDC7, SLC39A13, MIER1, TRPV3, SLC11A1, LIN9, DYNLT5, NKD1, PLK5, DCAF8, GPR180, CACNB2, DOCK4, CNTNAP4, ZNF555, EIF5B, ARMCX4, MBD3L1, RDH10, MMEL1, APH1A, SLF2, ZNF138, MFAP3, FAT3, NT5DC2, COPS2, CHDH, DYNLRB1, ATP6V1H, ARSG, LCE1E, SLC25A27, LRRC7, EPHB3, TPD52, UBE2G2, PCDHGB7, ACBD5, LLGL2, POLR1E, STAP1, ZSWIM2, ASCC1, WBP2NL, OSCAR, WDR88, C1QTNF3, SLC16A11, LGALS3, CLDN20, TSPAN3, ST18, DAOA, PIEZO2, MIPOL1, CNBD1, SNX19, CPD, SENP8, SORBS2, PDE5A, GSX1, SLC9A7, PLA2G4C, DRC10, GARIN2, DPH6, HS6ST3, AFG1L, ATP9B, MEGF11, PPP1R27, TERF2, FRAS1, DNM3, SAR1A, TENM3, P2RY10, NBEAL2, FSIP1, PACS2, CTNNA1, MAP3K6, FRRS1L, MBLAC2, MAP4, PDK4, KIFC3, RSU1, NLRP6, ZNF260, CCDC116, DNAH11, ERICH5, NLRP14, CYP2A6, GABRA2, HSP90AB1, TRIML2, SRSF12, CNOT6L, TSPAN17, SPATA24, CCDC163, RUBCN, CLEC4F, BEND5, DES, CLSPN, CST9, MMP21, RFX4, AFF4, CLRN1, ZNF621, GOLGA6L6, CACNA2D4, BPIFC, TRIQK, ESRRB, ZNF121, INSL3, DET1, ZNF568, SHB, DCTN5, ITGA9, FAM13A, LHFPL5, POLR1B, CYGB, EFNA2, OR2L13, MCL1, PSMA5, PAICS, RPTN, BNC1, OR5P2, GTF2A1L, GARIN6, DPCD, TET3, STAB1, RSRC1, LTBR, ZNF585A, PIP4K2B, RAB42, NEMF, CAPZA2, GAS7, ZNF655, PDE7A, IDI2, KCNMB1, CFAP58, TMEM252, SELENOH, FNDC9, PCBD2, ABCE1, CDK15, SSX2IP, RAX2, WWTR1, PAQR9, PLCG2, STK32A, ABCB5, UBE3D, HDAC2, TIGD1, CRISPLD2, SLAMF6, SIGLEC10, TAX1BP1, PLS3, DSP, FBXL14, NAT16, GTF2F1, ADAMTS17, CBX3, AKR1E2, GAPT, ACKR5, PERP, TMEM239, MARF1, DGKE, CGAS, RPAP3, MAGEB18, FABP6, MLXIP, TSGA10, FTH1, FGF1, TAS2R39, ZNF654, SCRN3, GBE1, C12orf76, SYCP3, SULT1C4, ODF4, FGD2, MEX3C, FBXO7, ATP13A5, ADGRG6, KPNA4, PMM1, RBM14, SDHC, FAM186A, IST1, GNB1, PIGK, NLRP13, UBE2U, RPA2, ZNF763, SHISA9, CALHM4, ILDR1, SLC38A10, ABCD3, ARL11, CD209, ANKAR, ST7L, PTPN21, LAYN, MBD3L2, TTC23L, WARS2, NDUFS4, HUS1B, DMAC2, PRSS33, LDLR, MAP3K19, IL11RA, RFC2, SOCS4, GPR82, ADGRG4, LDHB, LETM2, TBX5, CEBPZ, PLIN5, NAA10, SPRR4, RUVBL2, CTDSPL2, TENM1, BEST4, PLCD3, KLF17, TCAIM, BZW1, DTD1, DRAP1, ZNF7, JPH2, ARID2, TMEM190, ATP5PO, FAM216B, ASPHD1, DHX35, KLHL32, PTK6, VWA3B, IFNLR1, CUX2, SLC44A4, CTSC, CLEC4C, AKNAD1, EDARADD, EREG, LRRC27, MAGEB6, MBP, SERP1, TBC1D4, ACAP2, DNAJC5B, MBNL1, GRIK5, NEUROD2, CMTM1, APOL4, RHBDL3, UCN3, POFUT2, WDFY4, ASB14, TRIM50, RANGAP1, HIP1, IER2, EFEMP1, SUV39H2, DOCK2, M1AP, USP1, CSNK1G2, ANLN, RAET1E, TRPV5, PRUNE2, C19orf47, VWA3A, KCTD18, PSMD4, CNKSR2, KLHDC7A, SPATA25, AFG3L2, EIF4A2, NKAPD1, TNRC6C, GK5, LAMC1, ZBTB26, C6orf141, EPRS1, EHD4, KRT74, GOT1L1, SRP14, SLC39A12, ALG10, UBE2W, STEAP3, STPG2, CCND2, NPB, IRF6, IL12RB1, KIF5C, TRNT1, TTC5, THEMIS, C1orf53, MS4A4A, ERVV-1, BPNT1, ACSM5, MSI2, ASZ1, ESYT3, EIF2S1, TREML4, GSTM3, WFDC10B, TACSTD2, CTU2, FBXO39, SLC5A12, CDC42BPB, ANKUB1, PPP1R12A, METAP1D, DIP2A, TMX4, ARHGEF11, ATF1, SNTG1, DHCR7, CDNF, PAX8, PABIR3, IRAK2, CASKIN1, TENT5D, DMAC2L, IGFBP5, FHIP2A, ACLY, ARK2N, DNAH1, TSSK3, SNTG2, PIK3C2A, BUB3, ZNF625, KIF19, TEX55, CASS4, DRC9, NHLRC4, ANTXR2, TM2D3, IGSF22, TMEM266, OR5P3, ABI1, WFDC6, TEKTL1, ZCCHC13, OR2C3, KLK8, CLEC12A, ANGPT1, ANO1, CFAP251, ZNF564, MT-CO1, LRRC66, SFPQ, PTGS2, HELB, FAM9A, PANX2, MUCL1, NEUROD1, MYO18A, ZSCAN4, ZDHHC15, CDHR1, GMFB, TAS2R40, CD79B, PCDH10, CAMK2N2, C10orf67, MT-ND2, HPS4, ENTHD1, THRA, IPO7, NDST2, DDX60L, SGSM1, BTBD16, MS4A15, RGR, APPBP2, SLC39A5, NETO1, C14orf180, PRR14, SNX25, SIRPB1, NEDD9, SPAAR, COBL, GIMAP1, RXFP1, ADAMTS5, LRP1, NPAS3, HHIPL1, ZNF441, CARD14, TXNDC9, RECK, ARIH2, CTSH, MAN1A2, PLEKHM3, PIGW, SDS, SATB1, SPAG9, C15orf40, SLC34A3, ELMO2, MYOZ3, HRH3, TVP23C, SAMHD1, NYAP1, CNOT7, OSMR, EXOSC10, STX6, CHD2, PPP2R1B, DDX53, F2R, UBE2I, ASAH1, UGDH, GLMP, TPH2, CNTNAP5, CYP2E1, JMJD6, ZCCHC7, SREK1IP1, CD44, EIF1B, IRGM, TREML1, CCDC181, DCTD, FECH, CEP112, IBA57, CCND3, MPZL3, SLC18A2, DUSP16, MRTFA, SSTR3, MEDAG, ANKRD30B, UACA, PTK7, TBX18, TTC6, DNAH14, NLRP5, CLXN, WDR37, FGF13, RTP1, INSIG1, LUM, GPHB5, SH2D3C, SNRNP48, GTF3A, LCN6, OR2M4, CAMTA1, RIOX2, CWC27, SEPSECS, OTUD5, POMK, PDE1A, GPSM1, SGO1, PTK2, ZNF777, HEXD, SKIDA1, LBR, DEFB119, CNNM2, GAMT, WDR17, NALCN, SYN2, ENSA, CYP1B1, DYNC1H1, HSPA6, MOG, SLFNL1, SPATA45, CYTH4, ZNF24, OXER1, CATSPER1, KICS2, COPS9, ANKS6, ADAM32, CACNG6, MT-CO2, TMEM37, FFAR1, NFE2L2, ERCC8, CTCFL, ART5, L3MBTL2, MT-ATP6, TRIM37, TRIM13, SLC7A14, ITIH5, DHH, ZBTB44, SCARA5, SF3B3, MAP4K4, CABCOCO1, NUB1, WDR64, CCT8, CSF3R, SLC17A4, STAT1, TP63, THEM4, SPATA13, USP31, ARMC10, HNRNPLL, CCSER2, FOXO1, AREL1, SERPINA9, TSPEAR, AASDHPPT, HEATR6, NEDD1, PHKB, VPS18, QRFPR, NFKBID, DGKB, SP7, VSTM4, CPLANE1, ESYT2, NCAPD2, ZNF843, SLC9C2, ANP32A, SREK1, GPATCH11, NKAIN2, ABRA, SPOCD1, SCARB1, MRTFB, WNK3, NDST1, FBXW2, PP2D1, TLR4, CBY1, ATG10, HEATR1, RANBP9, USB1, CILP2, LEAP2, PSMA1, MGA, ODC1, STON2, CCDC89, TBC1D16, ENTPD3, VIL1, GAS2L2, CIB3, DNTT, RASEF, METTL8, WFIKKN2, ZNF808, ZIM3, NUMA1, SYTL3, TSGA13, CLCC1, SKIC3, HEATR9, SCIN, RPS10, GRN, VN1R5, RSKR, SSH2, ORAI2, ATP1A2, IL13RA1, ITGB5, GALE, RCBTB1, ZNF148, RBAK, TRIM69, GOLGA7, SNX22, SPTLC2, PRNP, NIPSNAP2, KLHL34, YBX3, TMCO5A, LMNTD1, GPR173, PRR16, HTR3C, ZC3H12C, MROH2A, IFIH1, TAT, TMEM74, KCNG3, WFS1, PKD1L1, EYA3, BMP1, AGBL3, SYCE1, SPOCK3, SLC16A1, ZNF844, MDFIC, GRIA3, JAK1, SPG11, CD79A, MYL12A, ENAH, UROS, ATP6V1E2, SPEF2, SUOX, KBTBD6, NIPA1, GRHL1, PGRMC1, MAPK1, PGC, FAAP20, CCSAP, SLC39A6, KCNS2, SYDE2, UBR4, FN1, LEPR, TFAP2E, APOL6, ECH1, BRWD1, CNBD2, NT5E, JHY, MRGPRX3, DCST1, SRRM2, ANKRD13C, SLC5A3, CFL1, AMMECR1, PXT1, GSTO1, DHX30, HLA-DOB, GOLGA6L2, SMCR8, FYCO1, SYF2, LRRC18, H1-6, STRADA, ZNF474, NR1H4, GATA4, HDAC4, XCR1, BLTP1, CFAP47, TTC39C, ZFHX4, YEATS2, YPEL2, TAF5L, CILK1, ANKRD31, TMCC2, C4orf33, BRICD5, HNRNPA0, B4GALNT2, PPM1F, PIK3IP1, CFAP54, PRKCSH, PSKH2, PROSER3, RRM1, C22orf42, COL6A5, PXK, AKT1S1, CELF1, PAK2, CASP8, EXD2, RECQL5, NAV2, RNF103, SLC46A1, RHOJ, WAPL, PCNX4, RPS9, ANKRD24, PLD4, TAPBP, DUSP11, STK25, MDH1B, FHAD1, TIA1, DNAJC11, NATD1, ZNF570, SRSF4, KCNA6, SLC9B2, SLC4A1, C16orf46, OTUD4, TTLL10, RRP12, KRTAP19-1, CFAP57, KRT5, GIPC3, PCNA, ERBB3, RNF152, ZNF41, MYLK, CRACR2A, RERE, SLC22A23, DDX51, CBARP, NAV3, ACTG2, IDH1, SLC39A14, UVRAG, PHF23, LIG3, FBXL13, RAPH1, SDCCAG8, SMC1B, U2AF1, LACTB, MTMR11, RAI1, PRDX5, TBATA, SCAMP1, SNRPB2, SERPINB11, METTL6, SHFL, TIMD4, NLRP11, ZNF804B, PPP1R11, TTLL12, ZNF483, B3GNT7, PIGX, TMEM126B, TMCO4, MOXD1, TRDN, MCTP1, MTF2, PIANP, POM121L12, PRPSAP1, BRD3, ESX1, KCNH5, ZNF519, RFX6, FHL5, CFAP61, LARP4, KLHL10, NAA16, NOP9, SNX2, TAF1L, DDX31, LTB, NOX5, TARDBP, METTL26, HFE, SLC35G3, PAX1, ZNF736, YIF1B, C9orf72, ADAMTS15, ZNF626, MTHFD1, ESRRA, RRAGA, PTCD2, PKHD1, TMEM196, RELA, CPA6, ACSL4, TMIE, GPBAR1, MAGEE2, PPP2CB, KATNB1, ERAP2, CPO, CYC1, CYP2U1, AIMP1, KMT2C, NEXN, PLTP, FXYD3, REG4, TASOR2, PRDM11, PMS1, SRSF11, FOXN4, TNRC18, TCEANC, SLC25A48, CLTA, HNMT, ELOA, SYT9, PPA2, LDHAL6A, TBC1D5, LRRD1, MBNL2, TGOLN2, TRIOBP, CANT1, CALN1, COX8A, ZNF548, AP5M1, MISFA, PDE8A, HOXD4, RASGRF2, NOS1AP, DNAJB12, TMEM95, DR1, GCLC, BAZ2A, SPIRE1, RDH13, ADD3, ARSB, ATL2, RBM15, SMPDL3B, TACC1, CALR3, LYZ, KLC3, VN1R4, MCM2, CNDP2, GPR156, CD96, MED14, INTS3, GJA10, ERCC5, IQCF3
Column: DataSheet_1.csv--downregulatedGSE72925_Gene_Symbol
Caption: Based on the screening criteria of p < 0.05 and r > 0.5 ( **Supplementary File S1**)  List of DEGs from GSE72925  Click here for additional data file

Paper: PMC9492876 (part 1 of 2)
